Paper: PMC11551150
Source: Rummagene, which extracts columns of genes from supplementary tables. Genes are given as human symbols even where the study used another organism, and not in the table's order.

Column: 41598_2024_77389_MOESM2_ESM.xlsx-Sheet1-Gene
Genes (14): TDG, NSUN5, NSUN4, TRDMT1, YTHDF2, UHRF1, ALYREF, YBX1, ALKBH1, NOP2, NSUN6, NSUN7, NSUN2, NSUN3

Column: 41598_2024_77389_MOESM3_ESM.xlsx-Sheet1-UNG
Genes (2158): KIF24, WDR45B, CCN5, YY1, DEK, MBD4, NUP98, MRPS9, TIMMDC1, CDK1, ZNF618, GTSE1, FAM133B, KNSTRN, SMC4, TCEA1, MIX23, KIF18A, STARD7, LYAR, STEEP1, UTP23, FANCM, SOX17, ACAA2, FANCL, MAZ, GPR180, AP1G1, MELK, TMEM170A, SLF1, TRIAP1, PSMA5, INTS8, SNX4, SEC22A, NUP85, VPS39, ABCE1, GART, ALG10, BMPR1A, ZSCAN16, ATR, FIRRM, SOS1, C2orf68, VDAC2, CDK5R1, PRKD3, HDIP1, PIK3CB, TTPAL, MRPS35, MTERF3, PJA2, CHUK, CISD2, YARS1, ERAL1, BUB1, MCM8, ARMC8, CENPA, SMC1A, ITGB3BP, POGK, FAM91A1, XPO6, CCT8, KMT5A, UPF2, TOR3A, TRIM65, DHX38, TSLIG2, POM121, RC3H2, SF3B4, PDXP, UBE2Q1, ZPR1, TFAP2C, SRRD, FBXO22, GNPNAT1, PDCL3, REPS1, DESI1, SMIM8, DNAJC16, SMS, MEN1, TRIT1, IPO7, ZUP1, SLC37A4, SENP1, USP5, SMG5, ZNF738, ZNF384, PRR14L, UBQLN1, NT5DC3, STIL, PHLPP2, LRRCC1, LRRC8B, SLC30A6, TRPC4AP, SRSF1, PIMREG, BBS7, CRLS1, SMARCC1, SLBP, DAP3, YWHAE, RRM1, CCDC138, TONSL, ZNF644, DTL, RCL1, TDG, TOPBP1, ARL6IP6, ESCO2, UAP1, FKBP4, MRPS7, MTAP, HSBP1, DERA, FH, TIMM8A, E2F8, MACROH2A1, UBXN2A, STK38, EWSR1, PHF6, TMEM17, RAVER2, TFRC, VCF1, ING3, CNTLN, SNX5, UBE2D1, RIOX2, TLK2, CENPF, MAP3K21, SMARCA4, LIG3, MAGEF1, ZHX1, POLR1G, ZCCHC8, CEP135, NCK1, SMC2, CNOT3, CCNA2, RAB35, CALU, TFDP2, GTF2E2, DIAPH3, TROAP, RMI2, UBE2G2, RPN2, THAP9, XPO7, TARS1, PUM2, HPRT1, TTI1, DDIAS, APAF1, SNAPC1, MAD2L1BP, HSP90AA1, RAD18, USP31, MTDH, MRPL9, WDR76, TTC13, ATAD5, TOP3A, ZYG11A, ZNF391, PHLPP1, POC1B, TIMELESS, TERF2, SELENOI, RRP12, HNRNPA3, PPAT, DDX21, SF3B2, MTMR4, RNF114, ZNF326, FBXL14, EZH2, ZNF664, PPP2R3A, PAPSS1, UBE2V2, TRMT61B, LRR1, ZNF519, SKA2, ADAM17, TGIF2-RAB5IF, TUBB, ORC1, SMG8, NCAPG2, ESF1, SETD5, MRPL42, FYTTD1, SFPQ, SRP72, TMEM120B, INSIG1, ATP2A2, PPP3R1, AGPAT5, MLF1, ESYT2, NUFIP1, PDLIM7, TFB2M, PGK1, SAAL1, LSM3, OIP5, SPG21, VKORC1L1, CWC22, RAB40B, LARS1, MCMDC2, SAE1, GRHL2, ITFG2, WNK1, PRPF18, NASP, TENT2, TMEM165, GMCL1, GLO1, SUMO2, FNTA, GINS3, ZNF451, TTC4, FANCI, PPTC7, RFC5, NOB1, SUPV3L1, DR1, ADGRG1, BUD13, GINS1, EXOSC2, MKKS, SLC25A13, PSME3, TTL, NOC3L, PRPS2, HLTF, RAB5IF, DHX35, OPA1, GNL2, HCFC1R1, KLHL23, ASXL1, GTF2H3, ZNF280C, POLR2D, TIGD2, XRCC6, SMYD5, TMEM177, DIABLO, PARP2, SUMO1, RAB9B, VTA1, PRELID3A, POLD1, RPE, FOXM1, DROSHA, AVPR2, KLF11, TCFL5, USP10, SLC29A2, WDHD1, JAGN1, NUP153, ZNF572, HMGN1, DPM1, KIAA1586, GCLM, DDX51, UBAP2L, HENMT1, MCM5, TIGAR, ZNF184, RAN, MYBL1, TIGD1, ANAPC7, MTF2, FANCA, TULP3, PRPSAP1, POLR3F, TAF11, NUP35, SPPL3, BRD7, MKRN2, NXT2, ZFR, PPP5C, CCT3, PHF19, SUZ12, PEBP1, LTV1, MARVELD3, CRIPT, GPR63, FANCC, GDI2, CCAR1, CHCHD4, FAF1, KHSRP, TUBGCP4, TNPO2, ABCF1, ZRANB3, CDC27, RUMY2, NFXL1, ZNF732, ILF3, RTL6, NELFCD, DHX16, DUSP12, CENPH, ZNF605, PNPT1, OGFOD1, NIPSNAP1, FAM135A, KDM5A, ZNF232, IQANK1, PHC1, NBN, TXNL4B, VSIG10, ZWINT, RBM28, ALDH7A1, EXO5, VAPB, SMCHD1, WDR59, ACTR5, ATP13A3, AHSA1, PFDN5, MRPL30, PTBP1, IPO9, KPNA2, TMEM70, SNRNP40, KIF3C, KATNB1, HADH, MAIP1, MNS1, HSPD1, LRP6, ACTR3, CHORDC1, CIZ1, MRPS18C, UBL4A, TUG1, ELK1, ATIC, ZNF530, MRPS23, TRAIP, TMEM201, YPEL1, ICE1, PI4K2B, MRPL13, PAIP1, ISG20L2, NKIRAS2, MCM2, ZBED4, GAN, GOT1, GPSM2, RTCB, APH1A, POLD3, RRAS, PAQR3, DDX19A, PTGIR, CELF1, BAZ1B, SLC44A2, TSR1, FBRSL1, AKIRIN1, TSN, UGP2, YRDC, SUPT7L, ESCO1, HJURP, PRRC2C, ZC3H15, PWP1, C18orf54, GSK3B, ATXN2L, PRELID3B, CARM1, NOLC1, FBXO41, ARHGAP39, ZDHHC23, ARK2N, ABI2, PM20D2, SUV39H2, ZNF286A, LSM14A, NCAPD2, COX7A2L, ZNF724, MTCL2, CKAP2, TP53BP2, CWF19L1, NUP214, YTHDF1, PDS5A, CAD, UTP20, AP2M1, UTP6, ZDHHC20, FXR1, SS18L1, PPID, FANCB, CEP250, XPC, PSMD2, KIAA1549, RAD23B, MRPS33, DFFA, PLK4, POM121C, NOP58, COG4, HMCES, USP13, SPECC1L, KPNA1, PRDX1, HMMR, TMPO, MAPK14, DERL1, MYBBP1A, PGAM1, PRMT6, RAD54B, PTBP3, WBP11, UMPS, ZCCHC2, PDIA6, GID8, XRCC2, NUS1, C12orf43, RCCD1, FOXO3B, TBC1D31, NFYB, ESRP1, ABCF2, CYB5B, FOXRED2, ATP23, TXNL1, EFEMP2, ENOX2, HNRNPD, ADNP2, CEP97, NANP, PNN, NUP58, SMG7, METTL2A, EI24, ZNF777, UBE2N, PSMB2, RANBP17, AMD1, CLP1, SUCLG1, ILF2, ETV3, COP1, FOXJ2, ANKIB1, RACGAP1, SPIN4, CIAO1, NUDT21, NMD3, EMILIN1, TIMM17A, CDK2, SETD6, ACYP1, USP37, TRAP1, CHD7, DVL3, FAM161A, LARP1, AGBL5, ELAVL1, VRK1, PXMP2, ANKS1A, ATP6V1E2, GTF2E1, MPHOSPH9, ASCC1, LMNB1, KIAA1958, OXCT1, KPNA4, SLC68A1, PRIM2, B4GALT4, ZNF429, OTUD6B, CENPU, MOB1A, OSER1, HBS1L, PPARA, MCM4, STMP1, DDX23, HIGD1B, CHMP4C, METTL13, POLR3G, NIP7, COPS5, U2AF2, DBR1, ZNF696, PTDSS1, RCC2, GINS2, FECH, NRDC, SPRING1, ERLIN1, KIF2A, DLAT, DENR, CEP76, ABCB10, PRKX, TPM3, INTS7, METAP1, TFG, ZC3H8, SRC, RSRC1, RPN1, VPS54, CSTF2, KATNA1, FOXS1, VAC14, ZNF711, C8orf33, QSER1, TCHP, STX6, ENY2, GCN1, RECQL, DDX31, CIT, UBA2, SSH2, PSMC2, PACC1, TARDBP, SRSF10, FRAT2, CEBPG, DEPDC1B, MT-ND6, TRAPPC10, IRAK1, RNF26, MSL3, MZT1, UQCC6, EEF1E1, CRKL, SPAST, ITCH, DKC1, KPNB1, DNM1L, DNMT1, HIC2, RMND5A, LSP1, METTL23, XYLB, GRSF1, TM9SF4, PCNA, ANP32B, EIPR1, THOC3, PSMC1, DLD, EPRS1, CENPL, FASTKD3, PRCC, IFT81, RFC2, KIF15, CNOT11, PAXIP1, MED8, MDH1, PRRC2A, ERC1, CSNK2A1, POU2F1, SENP5, FOXN2, DONSON, DHX37, TEX10, TAF4B, COMMD2, HACD2, GLRX3, CPOX, VPS72, ADAT1, NKRF, NPLOC4, WDR5, TOE1, OSTC, PRC1, NRBP1, RCC1, CCT7, CCDC34, FANCE, HSPBAP1, NOL7, COX10, LIN54, MRPL16, C2orf42, MCM3, RB1CC1, TMEM39A, TBCD, NCBP2, SMURF2, SRSF9, SMAGP, SBNO1, RAE1, ROCK2, B4GALT6, FAIM, TMEM106C, RLIG1, SCRIB, SET, COPZ2, LDHA, B4GALT5, RBL1, TEX261, NIF3L1, ATL2, NUP210, TMEM68, GMPS, PLK1, USP27X, SASS6, PPM1G, GNPTAB, SSX2IP, LMNB2, PABPC3, CCT5, ARMC1, NUDT3, HUWE1, MGME1, SPRTN, ADSL, GNAZ, ABCC1, HAT1, SAYSD1, NUP88, NBL1, PDSS1, LTAP1, LMBR1, NPM1, C1GALT1C1L, RPIA, TUBA1C, NCAPD3, VPS35, MCM7, CLUH, KIFC1, MTG2, HYOU1, CLPB, CCNB2, NUP37, ZFP1, CAMSAP1, PRDM15, ERCC6L, ACTL6A, RNF138, GCFC2, TCERG1, RLF, FSAF1, STAMBP, ENTR1, TRIM2, ANAPC10, GEMIN5, TRRAP, CLTC, ZNF182, PKP2, GEN1, CDCA4, PCNP, ZFP82, HSPA9, EIF4ENIF1, MTIF2, CPSF6, RPTOR, E2F6, DDX54, PEX13, BCL7A, ZNF93, PARP1, HPSE, MLLT10, AHCTF1, ZCCHC14, WDCP, CDYL, COX4I2, CBFB, ZNF765, RPRD1A, GATC, TMED2, COQ2, DUS4L, DCUN1D5, CUL2, TCF19, EHBP1, PPP1R8, LIG1, CHAMP1, PIGW, METTL2B, NAA50, KNL1, HMGXB4, PAK1IP1, NEMP2, ZNF140, BRCA2, RFXAP, PDE7A, IQGAP3, SEC61A1, EPS8, TXLNG, PCCB, KIF22, NAP1L4, KRAS, CENPQ, SFRP4, MMS22L, TUBGCP3, L2HGDH, FAM20B, INTS2, VAV2, YARS2, PRKCI, DEPDC5, BARD1, SENP2, CENPK, HCFC1, MARCHF5, HNRNPK, GTPBP8, CSNK2A2, NIT2, ORC5, PIP5K1A, MTRFR, SLC25A17, STK24, ALDH5A1, DESI2, MTFR1, PSME4, GAS2L3, CUL1, KIF20A, ZNF354A, SETDB1, PLCG1, IDH3A, DNAJC11, IMMT, RBM12B, DYNLL1, EBNA1BP2, CKS2, PLAA, EHMT2, SKA1, AIMP2, PLCH1, GTPBP4, ZNF317, MORC4, ZC3HC1, ASF1A, BRMS1L, SLC25A32, MRM2, CCSAP, PSMG2, CEP152, EXOSC3, POLQ, MRPL33, TAF4, PBK, GATAD2B, MASTL, CORO1C, POLA1, AGTPBP1, ACAD9, KIN, PSMA1, UBE2T, HMGB1, SKA3, NUP160, XRCC5, UTP14A, CLSPN, MICAL3, TENT4A, ZBTB39, TIMM21, LRRC8D, XXYLT1, E2F5, PARG, GMEB2, MIS18BP1, TATDN2, PPP1R10, APTX, TRAPPC9, WRN, PTGES3, HDAC2, DEPDC1, CFAP20, DDX18, PTBP2, VAMP5, RIF1, DDOST, GNAI3, RCN2, CNOT9, FLVCR1, FBXO7, MSH6, MARS2, ZNF251, CBX5, KLHL15, NOP14, APIP, DCTPP1, TMEM255B, ARPC5, RIOK3, MRGPRF, HNRNPA1, DNAJC2, OAF, RIOK1, DHX33, MRPL39, PATL1, BLTP3A, NINL, BIVM, ZFP91, GPIHBP1, SCLT1, NEDD1, NDC80, HIRA, STOML2, SLC36A4, ECSCR, SPC25, MIEF1, SSB, NEK2, PSMD7, RBM17, BMS1, CELSR3, POMK, TCF3, PPP2R5D, TIMCC, NEK9, MRPS22, CLCN2, NUDT5, CASP3, GTF2H4, DNTTIP2, FAM111B, PHKA1, NDUFAF5, HSF2BP, TIMM23, ZNF746, CIBAR1, SLC7A6OS, SPATS2, PSMA4, PARS2, NUP50, SACK1D, DSN1, RNASEH1, RNF8, DPY19L4, NARS1, FBXO45, TMEM209, ALDH18A1, HDGF, RIPK2, AARS1, PUM3, C9orf40, MCCC1, KCMF1, C1orf198, POLR1A, C5orf22, ZNF200, CEP70, TFCP2L1, SERBP1, KANK3, IPO8, CDC123, PDCD11, SIMC1, NDUFB3, TSLIG3A, KDM1B, TFAM, UBE2V1, PSMC3IP, THUMPD3, WDR43, OTULIN, RDM1, ZDHHC9, UCK2, BAG6, AZIN1, IARS1, ITPR3, QTRT2, MTHFD1, CAPRIN1, GTF3C4, CCNF, SMAP1, RBBP5, CDCA2, ERVMER34-1, MYO10, SRP68, PRKDC, NAT10, RHBDF2, ZNF829, COA7, SLC41A3, EIF4A3, LSM14B, DCLRE1B, CASP2, NAA25, CHML, CDC42EP4, DNAJC9, RUVBL1, DDX50, RTKN2, ZBTB10, SYNCRIP, METTL21A, CERK, CKAP2L, NOL4L, FEN1, NUP93, PREB, MTMR12, PRPF38A, CCDC62, NEMP1, HARBI1, TUBD1, ASCC3, PTCD3, TICRR, ZFP64, STRBP, CDCA8, MAPRE1, DPH2, ATP6V0A2, HROB, CTNNAL1, YTHDF3, BIRC5, ORC6, BLM, RFC3, ZNF84, CDK5RAP1, KIF21A, ASAP1, TBPL1, NR2C1, NUF2, HYLS1, DHTKD1, OXNAD1, CYRIB, M6PR, LONRF1, PEX5, NSD2, GMNN, BAZ1A, HNRNPF, POT1, GEMIN4, XPOT, RMC1, PPIL1, ASPM, RBM34, SFT2D2, ZNF256, VCP, MED30, ECT2, RRP15, RAD54L, TBCCD1, POLR3C, PLVAP, LRRC40, SMNDC1, IWS1, CLPTM1L, CMSS1, ZNF26, TERF1, ZNF614, ZXDC, NSMF, OSBPL11, NCOA5, SHMT2, CACYBP, STRAP, CDIN1, CCDC142, EIF2B1, R3HDM1, DDX28, BTBD10, PLAC9, NOMO2, MSL2, CSTF1, NTAQ1, COMP, DARS1, SLC35G1, YEATS2, RIMKLB, RRM2, ZNF639, CEP128, NDN, NAA40, CHAC2, DEPDC4, TRMT11, TMEM237, CHIC2, TRUB2, FAXC, DLGAP5, TAF1B, TRIM27, PSMD12, UNK, POLE3, SRSF7, NGDN, FHDC1, TRIP13, ADO, LBR, TMEM91, DCK, AFG3L2, HSPA14, ARHGEF26, CHD1L, PITPNB, CEP192, PPM1L, NEIL3, ZNF98, RRP36, SCML2, OBI1, C5orf34, RANBP9, CBX1, PRPF3, MIMS1, RBMXL1, FOXK2, ZNF670, ENOPH1, MTCH1, CIP2A, PSPC1, USP39, C21orf91, PLEKHA5, TXNDC9, ZNF507, ERCC3, FASTKD2, PSMD11, EED, SKP2, C6orf62, MPHOSPH10, TRMT6, NFATC3, RPA1, UPF3B, TRA2B, HNRNPL, FUCA2, ELOC, RFC1, NOA1, DNMT3A, LIN9, CHRAC1, ARHGEF19, LMAN1, PIAS2, NDUFAF6, NAP1L1, SLC24A1, CCNY, LAS1L, PHLDA3, ZWILCH, BTBD3, SQLE, CDCA7L, PALB2, MARS1, SUPT16H, E2F7, NUCKS1, IPMK, WDR3, BZW2, SNRNP200, ERP44, AGO1, RNGTT, CBX3, TMEM183A, EDC3, SEPHS1, TYW2, MTPN, RTKN, STK26, ZNF749, KIF14, ATXN7L3B, KIF4A, CS, ZBTB5, FMR1, AEBP2, SEMA4G, NUP205, DCLRE1A, UBXN7, FBXO43, HTATSF1, TTC27, HSP90AB1, KAT7, DNAJC21, ELF4, MISO1, TTK, GNB4, MTPAP, EPCAM, DDX27, ABT1, EML4, GEMIN2, TWNK, RPGRIP1L, PCNT, BRD9, HEATR1, KIF11, SIRT5, TXNRD1, ZC3H18, EIF1AX, PRMT5, DBF4B, TM7SF3, POLR2B, WRNIP1, FXYD1, PAXBP1, PTPMT1, EIF3E, UHRF1, MOCS3, ADGRA3, ANKLE2, ARHGAP21, DOCK7, YES1, ANAPC5, CCDC59, EFCAB14, SETSIP, PDCD10, STAM, STMN1, ATF7IP, SCAF4, CGAS, USP1, NOP53, IMPA1, TRMT10C, ZFAND1, UBE2O, DBF4, CNOT1, TMEM123, IVNS1ABP, PRR3, PGAM5, SLC10A5, ARHGEF39, MCMBP, CEP55, OXSR1, MRPL19, NOP56, GTF3C3, NDUFA12, APEX2, CHD4, ZNF496, MYORG, DCLRE1C, E2F3, GLE1, SAP30, DCUN1D1, TIPRL, TUT4, ZC3HAV1L, FIGNL1, NDE1, TOR1B, EIF4E, RBM15, DNA2, SLC25A19, DUS2, CPSF7, DRC9, ZNF778, HNRNPR, TADA1, AIRIM, MTNAP1, HNRNPH3, MRPL37, FBXL5, ERGIC2, KRR1, PSIP1, COPS7B, FASTKD1, TATDN1, PAICS, MTBP, BRAP, UTP4, RAD51C, DRG1, UBAP2, PRIM1, TMEM65, GTF2IRD1, TAF1A, MTMR1, CARMIL1, COPS3, CTPS1, SOX4, MSANTD3, NDC1, GPATCH4, EFR3B, INCENP, FGD4, ZCCHC7, DCAF13, RPRD1B, ZNF195, HS2ST1, CUTC, SSR1, ELOVL6, KCTD15, TCF20, ZNF146, HNRNPU, CHAF1B, SMC3, NOL11, DHX36, GLMN, RUBCN, KIF2C, CYREN, NOL6, ARL6IP1, DHX9, SEH1L, TTI2, CCNJ, RRAS2, DARS2, CCDC14, SGO1, SHCBP1, PAPOLG, CSNK2A3, MDC1, ZNF300, URB2, RUMY1, MKI67, WASF1, FXN, PSRC1, CDH1, LYL1, CLDND1, DDX20, TFDP1, USP40, MTHFD2, EIF2AK2, NIPA2, PLOD2, MCUR1, NUP43, DAZAP1, VBP1, LPCAT1, HELLS, RHNO1, NCAPG, PANK1, KHDRBS1, KNTC1, TEX30, SMIM30, STK3, LSM6, TIPIN, ZMYM6, CDC5L, KIF23, MTFR2, TAF2, TBC1D22B, TJP2, RNF34, POLR3A, B3GALNT1, SMPD4, SSBP3, TUBG1, MRPS16, PLPP7, PMS1, CPAP, ITM2B, CCDC18, DHRS13, PCLAF, MED26, CEP170, DCAF12, DPT, CRCP, ATP5F1B, ATP11C, HDAC1, MFHAS1, MLX, SAMD4B, EDC4, MEX3C, VPS35L, PARL, POLH, SF3A3, KDM3A, NNT, ZNF562, LRRC58, RBBP4, SRPK1, SMN1, VPS33A, ACAT2, RHEB, TMEM41A, TAF5, NUCLEOLIN, TRAPPC3, BAK1, MAFG, BCR, TGS1, RRP1B, PRPF40A, UGGT1, INVS, E2F1, SLC38A12, POLE2, ORC3, PTPN12, MFN1, NOL10, PCID2, ZNF714, ZNF567, YWHAQ, TUBA1B, CEP57L1, CARS1, PHF20L1, RMP64, SGO2, PARPBP, MTSS2, IQCB1, RAD9B, FARSB, KTI12, ZNF7, BRIX1, GLTP, MCM10, TIAM1, PCMT1, EFTUD2, RAD21, SMARCD1, CNBP, DYM, ADAT2, RNF24, SACK1G, AMER1, TYMS, INTS13, CEP83, AKIRIN2, DDX55, DDX46, CDV3, LRRC41, CDC45, JOSD1, NABP2, MED27, PTPN2, RPP30, TRIM24, HMGN4, VDAC1, ADNP, CDC23, NECAP1, NUP188, CCNC, ATXN2, VDAC3, PSMD14, PFN2, EXT2, ANKRD18A, NNMT, ADAM33, PLXNA1, RAD1, IRF2, NCAPH, LSM12, ATN1, DNAJA1, ZNF551, RBM8A, ATP2C1, TBC1D1, HSPA12B, CEP85, BTF3L4, CHEK1, TASOR2, ZDHHC18, U2SURP, MIS18A, API5, CTCF, DEDD, UHRF2, SLC25A51, FASTKD5, UBE2L3, CHERP, PSMD10, MTHFSD, DCAF7, NEURL1B, POLA2, AKAP1, TPGS2, MYO19, IMMP1L, OSGIN2, CSE1L, BOLA2-SMG1P6, COL1A1, IPO5, GIT1, DHFR, BRI3BP, WDR75, LRP12, SHMT1, POLK, WDR53, ALS2, LSG1, GATAD2A, SLC25A5, GPN3, AGK, METTL8, BRCA1, CLDN5, UBE3C, HEATR3, NCBP1, ARHGAP11A, VPS29, CCDC77, SCYL2, C1QBP, TTF2, CMPK1, ZNF8, MARCKSL1, DDX1, OGFRL1, GOLT1B, JARID2, EIF2B3, DOT1L, PIGA, KARS1, FGFR1OP2, RIBC2, PDCD7, TPR, RPAP3, RIDA, ZNF566, STAU1, UCHL5, EIF4G1, ARL5B, ADH5, EP400, TP73, ZNF850, GJA4, PLCB4, NT5C2, SF3B6, PUS7, MRS2, TMEM97, HNRNPA2B1, OCRL, HSPA8, DSG2, MTCH2, HNRNPLL, ANAPC1, KIF20B, KLHL42, CDK8, SNRNP48, SNRPD1, GPN1, ING4, NUP54, XPNPEP3, GXYLT1, CISD1, PDP2, KNOP1, ATAD2, GEMIN6, CPSF3, LRP8, RNF168, SSH1, TRIM59, BRD1, CASP8AP2, FARSA, CAPRIN2, FHIP1A, METTL4, STRN, GOLGA7, STAG1, WDR12, DCTN5, YME1L1, YWHAZ, GGH, SS18, SPG11, COX11, ZNF821, ESPL1, AURKA, CKS1B, ZNF398, POLE, CFAP20DC, PRMT3, UBQLN4, ZW10, UBE2R2, H2AZ2, NDUFAF7, FBXO21, NSUN2, CCT4, POLR2K, PA2G4, METTL9, BORA, SPDL1, RAD51D, HAUS6, ACTR2, CDC25A, CDC7, RAF1, ENTREP3, SBK1, LGALSL, FAM216A, EIF5B, RASSF3, SLC25A3, CCNB1, HIC1, RDX, ANKRD11, ZNF706, SUDS3, MRE11, ZDHHC13, PTK2, TET3, KANSL2, RITA1, HNRNPUL2, TOP2A, PEX26, KDM2B, MED21, HAUS5, UTP11, MRPL3, MSH2, ABHD14A, CDC25C, USP36, SLC71A2, XPO5, ZNF121, LARP1B, ASAP2, REXO4, ME2, DDX10, PROSER1, TXNRD3, CLEC11A, CCDC43, MORC2, STK35, GINS4, FAM117B, ZBTB35, ASNSD1, ZNF250, MED14, SF3B3, STK38L, CMAS, PTPN20, TCP1, EXOSC9, RFWD3, CHEK2, HNRNPM, HSPA4L, TXNDC12, CEBPZ, PGBD1, FANCD2, CEP78, CLEC14A, CHCHD3, HGS, E2F4, TCOF1, NUP62, WDR62, ATAD2B, PSME3IP1, ZNF730, GNG11, HSDL1, SART3, TMEM18, THAP11, ERI1, ZNF473, RNFT2, TOP1, RMI1, DDX11, AP3M2, SMARCA5, FIP1L1, SINHCAF, ATG3, HSF2, PTCH1, RAD51, RBMX, CNOT10, COLGALT1, HAUS1, STIP1, HASPIN, OSBP2, SUMO3, METAP2, PLAGL2, ST13, POLR3B, UTP25, KDM1A, NONO, CHAF1A, CNOT6, PPP1CB, POLR2C, COQ3, MAP3K13, ISOC1, CDK19, RDH14, CDCA5, OSBPL2, ACKR1, EXO1, CNOT7, SSRP1, RAP2A, CKAP5, NLN, MMGT1, HDHD5, TMEM131L, PTPN11, WDR33, BRPF1, CILP2, HMGCS1, DUT, UXS1, REXO5, LRRC42, BUB1B, RINT1, THNSL1, RBM12, F11R, HMGB2, SANBR, PDHX, POC1A, TMEM185B, PPP1CC, MCM6, ACTR6, NCOA6, NCKAP1, PARD3, PCGF6, DHX57, ZNF367, KCTD5, SPIRE1, TPX2, CSTF3, BLOC1S5, CIAPIN1, ZNF878, CENPE, SLC38A7, C4orf46, ORC2, MPZL1, PPP4R3B, PRDM4, ILRUN, TSEN15, NEXMIF, TPRKB, NUSAP1, EIF1AD, POP1, ZBTB12, TDP1, MTMR2, AGO2, LRPPRC, MAD2L1, EMC1, KIF4B, RBM14, H2AZ1, VMA21, ALG6, HNRNPUL1, SMC5, SMIM13, ASF1B, RALBP1, NAE1, MCTS2, FAAP24, ZGRF1, PAPOLA, PHF5A, PABPC1, VARS1, SERTAD4, CD248, SPAG5, SMC6, NF2, HPF1, MAPKAPK5, CENPI, DSCC1, ZNF71, NUDT19, CCNE2, NECTIN1, GANAB, PRP4K, B3GALNT2, SRSF2, YWHAG, BEND3, DHODH, SERTAD2, LACTB2, SLC7A1, FERRY3, CCDC86, ANP32E, XPNPEP1, RARRES2, RAD52, NIFK, TGIF2, MBTD1, CEP57, USHBP1, ZNF74, UBA6, QSOX2, SRSF3, RNMT, CEBPZOS, TNPO3, BRIP1, PDK1, EIF2S2, MLXIP, GNL3L, FBXO5, SRPRB, XPO1, WAC, PIK3R4, KIF18B, HNRNPAB, TCP11L1, PPFIA1, COIL, AUNIP, EIF2S1, SDR42E1, TOMM70, FZD6, USP6NL, TFAP4, PABPC4, LARP4B, PNO1, RFC4, FGD1, CENPO, RYK, ZNF77, FAM162B, TAF5L, ZNF623, POLR1B, EXOSC6, PGS1, TPD52L2, MTA2, CMTR1, C1orf74, GSK3A, HSP90B1, CEP72, ATMIN, SENP3, ZFP69B, RTTN, TUB, GRPEL2, NSMCE2, MAK16, CENPN, GTF3C2, RPL17, EMC8, NUP155, NUDCD1, EIF3C, SLC4A1AP, SEC61A2, PPRC1, CPSF2, MRPS11, SIKE1, CABLES2, KIF1B, ACP1, SMU1, ZNF544, TOMM34, NAA15, MMACHC, NUDT15, IRAK1BP1, MRPL1, SAP130, PRPSAP2, PSMD1, ANKRD27, ZNF669, WDR77, ZNF318, ACOT13, PRPF4, FANCG, THOC2, TRIM37, WEE1, WSB2, LCLAT1, HMGN2, NOM1, FMNL2, RAD51AP1, RNPS1, ANLN

Column: 41598_2024_77389_MOESM6_ESM.docx-0-m5C_regulators
Genes (9): DNMT1, GAPDH, UHRF1, UNG, TET3, DNMT3B, MBD1, TET2, TET1
